Paper: PMC4742201
Source: Rummagene, which extracts columns of genes from supplementary tables. Genes are given as human symbols even where the study used another organism, and not in the table's order.

Column: oncotarget-06-36643.nxml--Symbol
Caption: anaplastic gliomas from the dataset as training set. Univariate Cox regression analysis adjusted by **1**  Top 10 prognostic probes identified by Cox regressionGPR85SHOX2HMBOX1SLITRK5CEP68FRG1BATE1NUDT7ATMIN
Genes (8): SLITRK5, ATMIN, ATE1, CEP68, SHOX2, HMBOX1, GPR85, NUDT7

Column: oncotarget-06-36643-s002.xlsx-Sheet1-Supplementary_Table_2_The_overlapped_differently_expressed_genes_between_low_risk_and_high_risk_groups_in_three_microarray_based_datasets
Caption: genes with decreased expression and 308 genes with increased expression in high risk group, **Supplementary Table S2**
Genes (318): SEC31B, EIF3F, YME1L1, TDRD3, VIPR2, TMED8, RNF150, GDAP1, SPIN3, TRIQK, KIF21B, PTCD3, FLRT1, MTPAP, KIF3A, EDRF1, RGR, KLHL42, MCF2, HERC4, ABL2, ZBTB44, SCAI, ATAD1, KCNK3, GRIN3A, TUB, PRDX3, TOX4, DDHD2, CLASP2, DACH2, RUNDC3A, GABRB3, SHANK2, CISD1, MTMR9, PARD3, HMBOX1, EEF1AKMT2, LRRC20, CAMK4, ZNF32, DENND10, LRRTM4, TTC3, PPP1R9A, F5, CRB1, STAM, ZNF638, RUFY2, ALDOC, C14orf132, CBLN1, TRIM8, SCG3, NSD3, UNC80, AKT3, MACROD2, MAPT, CACUL1, TSPOAP1, GLUD1, PNISR, SVOP, ADD3, FCHSD2, RPRD2, PAK3, NRSN1, SHPRH, HCFC2, PPM1A, PLCB1, ABRAXAS2, NCOA4, KAT6B, CRTAC1, JCAD, PSTK, ADAM22, FAM216A, MN1, GDF10, TAPT1, TAF1D, INA, RAB11FIP2, USP47, ZMYND11, GABRA3, PLEKHA6, RALGPS1, NRXN1, AMER3, CXXC4, OMG, HSF2BP, ACSL6, GRIK2, PCMTD1, CAMSAP2, COX15, NPAT, RUFY3, CLIP4, PNMA1, PRPSAP2, CEP68, SLC25A27, ZMYM2, TET1, CCDC6, GHITM, GABBR1, GRK3, IKZF5, REPS2, ZNF248, ATP5F1C, SPHKAP, ARFGEF3, ELFN2, BCCIP, ZNF37A, SLC25A28, ADGRB3, ZFP2, GDAP1L1, SGMS1, MXI1, TMEM170B, RPS6KA5, PID1, NTRK2, SHISAL1, SLITRK1, ST8SIA3, ASB13, KLHL23, OAT, MSRB2, UNC79, LCOR, RASL10A, CDH18, CPEB3, TDRKH, PBLD, FUT9, CUX2, YPEL4, GLUD2, RICTOR, TOMM20, RNF112, RSF1, DDX25, DCAF5, NAP1L3, ZDHHC11, SAR1A, RAI2, TRUB1, IDI1, RAB2A, CCNG2, CDKL1, METTL9, ACBD5, RNF146, TATDN1, RBM17, CSTF2T, BTRC, PDZD8, CYP2E1, NUDT7, PAK5, FAXC, CRYZL1, GTF2H5, MINDY3, GRAMD1B, GUCY1A1, ATL1, NSUN6, ANKS1B, CHGB, NALF1, ADCY2, SYT9, FRA10AC1, RTN1, PCSK6, ASF1A, VPS26A, AKR1C3, ZFR2, DNAJC12, ARMC1, LPIN1, GABRG1, TMEM254, KIFBP, HECTD2, DOK6, LRPPRC, MAGEH1, RAB18, SLITRK5, TRAM1L1, KMT5B, TAF3, SFR1, HERC1, DUSP26, ATRNL1, SCN3B, FAM133A, SMPD3, RUNX1T1, VAT1L, DDX50, PDCD4, OGA, VIRMA, MICU1, GNAL, TPR, NT5C2, PIK3IP1, ARID4A, SIRT1, ANKRD26, PHF20L1, SMAD9, KHDRBS2, ATP8A1, FHIP2A, NMNAT2, SCN3A, CDH22, CRY2, HECTD1, CCSER2, NSG2, FRMD4A, PCCA, HTR2C, ASCC1, MAPK8, NET1, FRY, PCBP3, WDR37, ZCCHC14, USP34, CACNG2, DSCAML1, HDAC4, AKAP6, NEMF, USP25, MORN4, CDHR1, TOX, YTHDC1, ZNF25, CAVIN2, MMAB, ATP9A, NTM, POU2F1, RIPPLY2, GPR85, ANKRD12, PHYHIPL, NFYA, SLC7A14, ABI1, GALNT13, KLHDC2, ZC3H6, AMN1, KCNIP3, ALDH5A1, WAC, ATE1, SSTR1, QTMAN, GRID1, CALN1, PPP2R2D, ARL3, NAP1L1, SNAP91, SFXN4, BCLAF1, KPNA5, BRMS1L, BCL7A, VIPAS39, KSR2, TSC1, CACNA2D3, PAAF1, KCNB1, ARPP21, PRPF18, PKIA, CNRIP1, PHF3, CSMD3, LRRC27, PPA1

Column: oncotarget-06-36643-s002.xlsx-Sheet1-Unnamed_1
Caption: genes with decreased expression and 308 genes with increased expression in high risk group, **Supplementary Table S2**
Genes (241): LMNA, NDE1, ETV6, ABCC3, CLIC1, TNC, CENPE, CD151, TUBA1C, FZD5, RCAN1, LAMC1, UBALD2, RUBCNL, C1QTNF1, ZNF71, HOXA7, PRPF31, PAX3, CYBRD1, FGFR1, CALD1, SLC75A1, NEK6, STK40, ZNF593, KIF2C, MAP3K20, TUBB4B, FLNA, VAV3, EVC2, PUSL1, COL6A2, TEAD3, CD248, LOX, OTP, PLAU, MCAM, HOXD10, RUNX1, MEOX2, ATF3, SLC27A3, RGS16, GYG2, GMPPB, SPRY4, PDLIM7, PTX3, SEC61G, FANCI, MRC2, PHLDA2, TGIF1, HOXB2, CD58, FAM20C, PTGFRN, HYCC1, CD302, SDC1, SERPINB6, ISG20, DTYMK, FNDC3B, EMILIN2, CCN4, TNFRSF12A, CENPN, SPP1, MXRA7, HOXA10, FHOD1, APOL6, IGFBP2, TNFAIP6, LSM10, ACTN1, KANK2, NPEPL1, IRAK1, SHCBP1, GPX8, MYL6, FKBP9, EMP3, ZNF584, GSDMD, CASP6, FOXM1, PLOD1, S100A6, SRPX2, RHOC, PSMD8, EYA3, NNMT, TMSB10, GDF15, TUSC2, FOSL2, SLC16A3, PHF19, ADAM19, ANXA5, C6orf141, MRPS12, SLC43A3, EVA1C, CHPF2, P4HB, ACSS3, MSN, BMP1, IQGAP1, NCAPG2, PLOD3, GNG12, RER1, LTF, GADD45A, TMEM64, UBE2S, HOXA3, SLC10A3, CEBPG, TTYH3, TMT1B, KLHDC8A, ZNF134, LHFPL2, BCAT1, SLC11A1, JUN, DPH3, NAB2, EYA2, E2F7, TUBB6, UBE2C, ZNF787, IFRD2, SELENON, CANT1, PTTG1, SYDE1, FAM181A, SFRP4, CHST2, LOXL1, DIRAS3, H2AJ, HOXA5, CD276, BIRC5, FBXO17, UPP1, HOXD11, EMP1, GNG5, TIMP1, ZYX, ASL, PLK3, CCNB1, TNFRSF1A, ANXA1, RPA3, SERTAD1, ANXA2, PRC1, SERPINH1, SYNPO, ARL4C, MCM5, TMEM147, TMEM106C, SP140L, ATF5, S100A11, SHOX2, NLRC5, HOXD9, VIM, DDB2, KIAA0040, CD44, FBLIM1, PKIB, GAS2L3, TENT5A, EFEMP2, UNC45A, PSRC1, PLAT, IP6K2, KDELR2, EGLN2, ALOX5AP, LIG1, CDKN2C, FAM114A1, ATAD3A, SPAG4, MAP3K6, SIVA1, VEGFA, TCIM, CDC6, ZNF776, SPRY1, IFT56, PDLIM4, ATP6V0B, TPM4, APOBEC3G, BPNT2, IL1RAP, IGF2BP3, ANXA2R, EHD2, EN1, DOK1, MCUB, PTGS1, KIF4A, ARC, RAB34, DUSP5, ORAI2, CITED1, CMTM3, STEAP3, WDR1, HOXB3, PDPN, PLEKHA4, STIMATE, SGSH
